Gene lists read by software from the paper's tables and supplementary files (Rummagene). Names were converted to human gene symbols, whatever the organism studied; row order is not kept.

Genes (10): TNXB BRD2 ZSWIM2 ADAMTS2 CACNA1H SSR3 SDK2 ACOXL PFKL GNG7
Column: epi-15-965-s4.xlsx-Cross-Study_Comparisons-Unnamed_2
Caption: Click here for additional data file

Genes (12): EIF1AY DDX3Y USP9Y TMSB4Y ZRSR2 ZFY UTY ERCC6L MAP7D2 KDM5D ANOS1 ARSD
Column: epi-15-965-s3.xlsx-Table_S11-Unnamed_1
Caption: Click here for additional data file

Paper: PMC10718163
